Paper: PMC4203956
Gene lists read by software from the paper's tables and supplementary files (Rummagene). Names were converted to human gene symbols, whatever the organism studied; row order is not kept.

Column: 13075_2014_447_MOESM1_ESM.doc-0-Target_gene_coverage
Genes (64): CIT CHST9 CD80 CCRL2 ALDH1A3 NOCT CCR7 ADAMTS12 ANXA13 ADAM28 CNRIP1 ADAM23 CCR4 CPEB2 ATG16L1 ADAM18 AMPD3 CAPN9 ABCB4 CLCA2 CPEB4 ABCC1 AKAP11 ALMS1 ARHGEF3 ARHGAP15 ASIC5 BBS9 AKAP13 BAZ1A ACTR2 CNTN4 CDK12 C3 APBB2 ADTRP BCAS1 CD2 CD40 BACH2 C5 ARHGAP26 CAST CNTN6 BEST3 CA8 CD86 COL28A1 CD44 PALM2AKAP2 ATP8B2 ATP2B4 EMSY ANKRD55 KPLCE ASB3 CDK4 CCNYL1 ARID5B CDC14A CETP CD244 CCR6 ALPK2

Column: 13075_2014_447_MOESM1_ESM.doc-0-Target_gene_coverage_3
Genes (66): FSTL4 GLIS3 ERRFI1 CTNNA3 SACK1D GLT8D2 EBF1 FSHR ENPP6 ERCC8 ERAP1 GALNTL6 FREM1 ETS1 FARP1 FCGR2A ENOX1 DNAJB11 FRMD6 FMNL3 GPR137B CTLA4 ELAVL1 ETV5 DAP DLD FCRL3 EYA4 DTNA FLI1 EXT1 EYA1 GPR65 FGFR2 EYA2 GLDC CYTH4 CEP43 GCG DGKB FAP DDC EFR3A FCAMR FBXL20 ENSA EGFR DDB2 FRMD4B CSMD1 DDR2 DCHS2 DIPK1A CXCR5 DRG2 DGUOK FLT1 FCRLA DDX6 DNAH5 FBXO34 DPY19L3 ELMO1 FOXP1 CPS1 GCA

Column: 13075_2014_447_MOESM1_ESM.doc-0-Target_gene_coverage_6
Genes (66): KCNQ5 IL2 KLHL8 LHX9 GSDMC KLF12 LAMB1 CCAR2 KRT27 GRIN2B IL1R1 IL23R KCNH7 HERC6 GRM1 IFI16 LGALSL HHAT IPMK KPRP LRRTM3 LDHB KLRB1 KLF3 ILKAP ANOS1 LPAR1 SANBR JAK2 BLTP1 LCP2 ITGB6 ITIH2 PRORP KIN LGALS2 IFT88 IL7R GYS2 IL21 LAMP3 IL6ST IL2RA KRT13 KIF5A GSDMB IL6R LMOD3 KIT ZNF875 KIF23 KDR P3H2 HIF1A KRT25 GUCY1B1 GPRC5A ITGAL IKZF3 ICA1 IL12RB2 KALRN KRT24 KY IL18RAP GPX3

Column: 13075_2014_447_MOESM1_ESM.doc-0-Target_gene_coverage_9
Genes (66): NETO1 LYG2 MAP2 MAP3K8 NRXN1 PDSS2 PLSCR4 MMP16 PCDH11X OLFM4 PCLO PER3 MATN2 MAGI3 PLCL2 PIP4K2C MAPK8 TENM4 PHTF1 PEBP4 NEK2 LZTFL1 PLSCR2 PHLPP1 PBX3 OR6C1 PDE4D PAQR5 MCOLN2 NMI NAB1 MED1 PARD3 MBOAT1 PLEK NCF2 MYO10 MYOM2 NLGN4X MAPK14 PAPSS1 MTRR MBD4 PARK7 PALM2AKAP2 NCALD OS9 MCM7 MMP26 PDGFD MYO9A NMNAT2 METTL4 MPPED2 OR6C6 PIGR NXPH1 NRXN3 PAPOLG OR51A7 NLRP4 PKP2 MADD LYG1 NEDD4L KMT2A

Column: 13075_2014_447_MOESM1_ESM.doc-0-Target_gene_coverage_12
Genes (67): SIRPG SGMS1 SNRPC SLC24A3 RGL1 SLC25A12 SLC22A2 PRKCH RASGRP1 PTPN11 RAB23 RIMS1 RAG1 SCFD2 PTPRC SLC9A8 SNTB1 SMG7 PRDM9 PTPRH SERBP1 SMAD2 SGCZ RBM17 SNAP25 PTPN22 PSMA6 SIAE RAC1 RYR2 PRDM1 RYR3 RSPH3 SLC26A3 PRKCQ RNASET2 SLC16A7 SLC44A2 RBPJ SLC22A4 REV3L PRDM4 PPARG RRAGC SLC35D1 PRKCE RPL3 RSPH1 PRKCB SGIP1 PTPRG PROM1 R3HDM2 PUS10 PTPRA ROBO2 SCUBE3 RORA POLR1A SCN7A RNF114 PYGL PTPRD SLC25A5 PXK PTCD3 SIGLEC6

Column: 13075_2014_447_MOESM1_ESM.doc-0-Target_gene_coverage_15
Genes (66): ZNF451 TACR1 ST7L WWOX TSC1 SP140L SPRED2 STIM1 TGFBR3 SULT1E1 TAGAP UGT3A1 TLR10 XCL1 TG UGT3A2 TUBAL3 STAT1 UBASH3A UNC80 TBPL2 SPEF2 ZEB1 USP37 TBL1XR1 TEAD1 SYNPR SPIC TCP11 YARS2 SUSD1 UNC13C TNFRSF9 USP34 TRAF3IP2 ZC3H8 TNFSF15 WDR7 YPEL5 ZPBP2 TNFAIP3 TNN TBC1D1 VSTM1 TAF11 TNFSF4 ZNF423 TMEM174 ZNF365 WDFY4 BLTP3A TNPO3 UBE2L3 TBP TRPM8 TNC SPOCK1 SP140 SPP2 TRAF6 THEMIS TRIM9 ZNF804A XPO1 SSR2 STAT4

Column: 13075_2014_447_MOESM1_ESM.doc-3-Gene
Genes (11): SPP2 TNFAIP3 REV3L ALMS1 MYOM2 CSMD1 TGFBR3 RYR3 LRRTM3 FBXO34 LGALS2

Column: 13075_2014_447_MOESM1_ESM.doc-4-Gene
Genes (6): CCR7 EBF1 IL12RB2 FCRL3 PRKCH GLT8D2
